Gene lists read by software from the paper's tables and supplementary files (Rummagene). Names were converted to human gene symbols, whatever the organism studied; row order is not kept.

Genes (237): WDR86 UNC13B PTGES TC2N GUCY2F FLNB MST1R TSKU SLC12A9 IGF1R SLC4A7 SCNN1A FAM174B KDM1B TFPI OCLN CNTN6 KCNK5 CALHM3 PIGA SOX17 RNF128 THOC2 LPAR1 GPR83 ST3GAL5 TENT5A TIAM2 IGSF9 HAS2 DLEC1 PAPLN EAF2 ATP13A4 CD82 SALL4 OTOP2 RNF17 LRP6 DIO2 ZBTB20 PRKG2 MYO5C SLC60A1 PARP8 SLC38A2 ITPRID2 ATP6V0A4 SCUBE1 SLC2A12 LAMP2 B3GNT7 CDHR4 CLPTM1L PARVA ADAMTS12 PTGDR RP1 ECEL1 KCNQ1 TBX3 TMPRSS13 LCOR ST14 SPATA1 ANGPTL7 PTGFRN UST SLC35A5 SLC2A1 HAS3 RSPO4 SLC35B3 INSR ALDH1A3 BMPR2 KCNK13 MFSD6 DIS3L2 SGPP1 EPHB3 SOX5 SPSB4 ERICH3 SLC35C1 RIPK2 OTULIN ATP13A5 FAM171A1 CDHR3 KIAA1549 MXD4 SLC67A2 PATJ VAC14 CRYBG3 LYST PLA2G4A GLCE DOP1B UTS2 SLC30A7 VSIG1 SOSTDC1 SLC20A1 GCK CHST9 CELSR1 TGFBR1 DNAJB9 INO80D SIGLEC15 TMEM94 PDZD8 MED13L SYNE2 ADGRA3 MFSD1 FGFR3 CDIPT SLC37A1 SYTL4 PAPOLG SPP1 MCOLN3 ATP2C2 NBEAL1 TMED7 TMX4 HEPHL1 GATA2 TEKT5 BACE2 CEMIP MYRIP SLC35F3 SPINT1 IL10RA CSRNP1 GALR2 BPIFB6 KRT80 FAM120B PTGER2 HIVEP1 NHSL1 CHSY1 NBAS SIX4 SRM CHRD DYNC2H1 SCNN1G INSC B4GALNT3 GKN1 PASD1 STC1 MAST4 ST7 DKK3 DNAH7 CEP135 EMP2 ANKRD22 MMP16 MAML2 TTC34 PLXNB1 DNAH5 NFRKB ALAS1 NBEAL2 NOS1 PSCA JAG2 CHST3 EFNB2 DCDC2 APOD TMEM200A SYTL2 LPAR3 CSGALNACT2 PKP1 SLC6A14 CLCN2 GOPC KTN1 SLC17A5 KLF5 ELAPOR2 SPINT4 RUBCNL UGGT1 SLC34A2 FICD ADRA2A KCNH1 IKZF2 EVPL OXTR TMTC4 IL21 GLIS1 SCNN1B XG ANO2 GEN1 GLG1 TACSTD2 SLC45A4 NTN1 PPL ATP6AP2 TRPM1 GOLGB1 ZFAND4 PSAP GRHL1 OSBPL3 IBSP WSCD2 DNAH9 PRR18 STAMBPL1 SLC22A15 PDE3B WWC2 RXFP3 GXYLT1 HSDL1 TFCP2L1 PCDH20 GORASP1 RHOBTB1 IQCB1
Column: pone.0265008.s012.xlsx-3-Log-transformed_TPM_values_log10_TPM_0_001_of_382_uterus-specific_genes
Caption: The results showed that 382 genes were specifically upregulated in the uterus (Fig 2B; **S4 Data**)  Raw count data used in the comparison of the gene expression profiles between the uteri and other organs or tissues and the result of differential gene expression analysis.(XLSX)  Click here for additional data file

Genes (107): CACNG2 COL1A2 NEXMIF RACGAP1 COL9A1 AMH CFAP73 PDGFD SMC4 FBXL12 SLC12A1 LPL MIS12 ZP1 MKI67 GDF15 COL4A1 CENPH CKAP2 PLEKHG7 MARCO TMEM163 RFC3 XYLT1 ANKRD7 DPH3 DTHD1 TXNDC16 TMEM123 LOX WDR54 PRELP SPARC HACL1 DISP3 E2F8 CCDC77 CCN5 GINS2 NEK5 CRB1 DCX FBXO43 COMT P2RX1 SLITRK6 CD44 CCDC33 SIRAL1 OBSCN CCNA1 ATP2A3 BUB1 CHCHD5 RGS6 LRRC18 SLC13A2 ILDR2 PLK4 F3 BSND FOXI1 SLC4A3 GC SGSM1 PDE1C RASL11B KNL1 ISM2 CENPE CEP126 CALHM5 ADAMTSL2 PLAU NRXN1 CFAP65 ASB15 KCNMB4 GJA4 TMC2 EFHB KCNK3 CLMP NYX SPP2 PROM1 TAGAP CADM2 CDC45 ALB APOB ATF3 CHRFAM7A CDKN1A PTN CCDC57 CNGA4 BRSK2 CCR6 CCKBR LY86 CDC20B TSPAN2 PPP1R3C DPP10 DOCK4 AP5Z1
Column: pone.0265008.s011.xlsx-2-Result_and_raw_count_data_for_upregulated_148_genes
Caption: expressed (adjusted p < 0.05, fold change < 0.5 or > 2) (Fig 2A; **S3 Data**)  Raw count data used in the comparison of the gene expression profiles between the wild-type and mutant uteri and the result of differential gene expression analysis.(XLSX)  Click here for additional data file

Genes (66): LRG1 ASTN1 NDUFA11 HEPHL1 RDM1 CCDC88A PET100 GRIK3 SLC16A3 PKHD1 FOXP2 MSX1 OXTR RIMS3 MALSU1 ELP6 ARSA LURAP1L VRK2 ACTN2 PRR29 SLC8A3 B2M CNTN6 DMP1 TFRC NTN1 MMP17 CTSC UNC13C ATP1B4 AGTRAP CHGA ALAS1 S100A11 TAPBP RPL28 EPHX2 COL9A2 SFMBT2 RPL37A PTPRN2 NRGN MGST2 BHLHE40 CLSTN3 SOSTDC1 LSAMP SYT14 KCNK12 RHBDD1 RNF17 PCSK2 PIGA HSPB9 TAX1BP3 ADAT3 PRKG1 RBP5 SMOC1 GPR37 HTR2A PLBD1 SLC35A2 SNTB1 INO80E
Column: pone.0265008.s011.xlsx-3-Result_of_differential_expression_analysis_and_count_data_for_downregulated_113_genes_green_indicates_genes_that_were_highly_expressed_in_the_wild-type_uteri

Genes (432): CISD1 HMX2 PAOX GRID1 PLAC9 DNAJC9 HIF1AN STN1 HABP2 VWA2 ZNF365 ABCC2 PRDX3 FAM13C CDHR1 LRRC18 NDST2 DENND10 PTPRE FGFBP3 PLEKHS1 SLC18A3 DCLRE1A BUB3 SNCG USP54 NUDT13 ANXA8L1 NPM3 HERC4 SUFU SEC23IP ARHGAP19 VSTM4 FBXL15 SGMS1 BTAF1 SLC29A3 CLRN3 IKZF5 PDLIM1 MTG1 MYOF ADAM8 RAB11FIP2 HTR7 ADAM12 PBLD VTI1A ARL3 TNKS2 CTBP2 MYPN MICU1 PDE6C NKX6-2 FGFR2 BTRC CCDC6 PRKG1 PCGF6 SLC35G1 UROS TRIM8 PPRC1 EMX2 NANOS1 LIPA ABLIM1 DKK1 LRRC20 SLC25A28 TLL2 GBF1 MCMBP PGAM1 FAM149B1 LCOR HTRA1 SLK CHST15 PCBD1 PPP3CB EIF3A GPRIN2 TSPAN15 ZMIZ1 RRP12 INPP5F RHOBTB1 NSMCE4A CASP7 TACC2 TSPAN14 PSAP PARG TEX36 ANKRD1 EEF1AKMT2 GHITM IDE MMS19 MMRN2 ATP5MK COMTD1 HNRNPH3 ANXA11 BLNK SH3PXD2A DMBT1 AVPI1 NT5C2 ECD DHX32 SFR1 SLC18A2 BMPR1A FBXW4 WASHC2C LDB1 MINPP1 FAM204A PCDH15 CFAP43 NRG3 SEMA4G PAX2 SLC68A1 PDZD8 TRUB1 CPN1 BNIP3 ADAMTS14 HSPA12A ZNF503 DYDC1 GPAM SYT15 DRGX SHLD2 LRIT1 PLAU MAPK8 PTEN VDAC2 TYSND1 AIFM2 TCF7L2 MAT1A WBP1L ERCC6 CHUK ERLIN1 R3HCC1L TIMM23 ATAD1 TBC1D12 CUTC LRIT2 TECTB POLL LHPP ADGRA1 CEP55 PAPSS2 CXCL12 ENTPD7 GOLGA7B EXOSC1 STK32C RBP3 SFXN3 PSD RPP30 NKX2-3 OIT3 PALD1 SHOC2 GLRX3 RNLS BMS1 NRAP TCTN3 TDRD1 RET TAF5 SCD KCNK18 DUSP29 HOGA1 HHEX GLUD1 PSTK SHTN1 RGR ADRB1 SORBS1 JAKMIP3 VCL WDR11 NHLRC2 AFAP1L2 SLF2 INPP5A DPYSL4 OPN4 PKD2L1 TMEM150A TUBGCP2 POFUT4 MGMT SAMD8 SAR1A EIF3F ADIRF SEC24C OAT STAMBPL1 ASCC1 FOXI2 PPP1R3C PPA1 ABCG2 ARHGAP22 CNNM2 CRTAC1 ARID5B KIF20B PWWP2B BCCIP AP3M1 MARVELD1 DUSP5 ZSWIM8 CCDC172 DNAJB12 SFXN4 EGR2 TMEM254 PDZD7 ZRANB1 KCNMA1 CWF19L1 SMC3 TACR2 NEURL1 TIAL1 ANKRD2 ZFAND4 ATOH7 HMX3 POLR3A NOLC1 SMNDC1 CALHM3 WNT8B FFAR4 SIRT1 LGI1 MRPL43 PDCD4 DNMBP SLC25A16 EIF4EBP2 EXOC6 ZFYVE27 PITX3 TET1 SUPV3L1 OGDHL ANKRD22 UBE2D1 ENTPD1 PRXL2A INA P4HA1 CCAR1 BAG3 FGF8 ECHS1 BBIP1 CHCHD1 CPXM2 JMJD1C EXOSC3 ZNF518A FAS IPMK HECTD2 SFXN2 CACUL1 GFRA1 PPIF TCERG1L SLIT1 AS3MT NRBF2 DNAJC12 NEUROG3 ADD3 RPS24 LBX1 SORCS3 VAX1 ACTA2 PDCD11 RPL10 ADO RBP4 FAM53B RTKN2 CSGALNACT2 BORCS7 BICC1 XPNPEP1 ZCCHC24 ANK3 GOT1 NKX1-2 MKI67 PLCE1 FHIP2A RGS10 LZTS2 DOCK1 OGA ALOX5 ACTR1A HPS1 ITPRIP TMEM26 RASGEF1A PPP2R2D PI4K2A BLOC1S2 DDIT4 CTNNA3 CALHM2 SEC31B SFTPD STOX1 SYNPO2L DLG5 PCGF5 CCNJ GDF10 RBM20 CNNM1 TLX1 INSYN2A CCSER2 VPS26A DPCD A1CF CAMK2G SPOCK2 ZDHHC6 CPEB3 PLEKHA1 TMEM72 SGPL1 SLC16A9 HPS6 MCU ZNF511 LDB3 ABRAXAS2 MORN4 NFKB2 ACADSB PHYHIPL PANK1 DNTT ANAPC16 TFAM CFAP58 REEP3 PLPP4 CUEDC2 ADRA2A CDH23 NDUFB8 CUZD1 NPFFR1 KAT6B WAPL CHAT SRGN SH2D4B SLC16A12 PRLHR MXI1 WDFY4 NCOA4 ENO4 CDK1 PIK3AP1 ANXA7 PLA2G12B EDRF1 NOC3L HPSE2 UBTD1 NPS CCDC186 LRRTM3 KIF11 ZDHHC16 CHST3 CH25H GRK5 ALDH18A1 COL13A1 ELOVL3 KIFBP UNC5B SFRP5 ZNF488 ADK COL17A1 ATRNL1 KCNIP2 ANTXRL KNDC1 ACSL5 CALHM1 KAZALD1 ATE1 HELLS MYOZ1 GPR26 GDF2
Column: pone.0265008.s011.xlsx-4-Result_of_differential_gene_expression_analysis_and_count_data_for_genes_on_chrmosome_6

Genes (5): PLAU PPP1R3C LRRC18 MKI67 PRKG1
Column: pone.0265008.s011.xlsx-5-Result_of_differential_gene_expression_analysis_and_count_data_for_genes_on_chrmosome_6_only_DEGs_are_shown_in_the_table

Paper: PMC8912178
